Paper: PMC4434877
Source: Rummagene, which extracts columns of genes from supplementary tables. Genes are given as human symbols even where the study used another organism, and not in the table's order.

Column: 12859_2015_Article_543.nxml--Unnamed_1
Caption: and TFAP4 and 10 putative TF2target DCLs (termed DRLSSD-pre that are displayed in Table **3**)  Identification of 10 TF2taraget DCLs through comparing SSD pre-treatment and healthy control samplesADAM17CALM3CIB1FUS*LOC100130776MACROD2*NLGN2SECISBP2LPOLD4PTMA
Genes (13): AHR CEBPB CREB1 E2F5 FOS FOXL1 GATA1 JUN MYCN MZF1 PATZ1 PAX5 ZEB1

Column: 12859_2015_Article_543.nxml--Unnamed_2
Genes (14): ATP12A CBX6 COL19A1 DYRK2 EPHB2 FEZ2 FLRT2 ID1 KCTD7 KLF6 MID1 PLEKHM1 TGM1 TLE4

Column: 12859_2015_Article_543.nxml--Unnamed_8
Genes (17): CREB1 FOXL1 HAND1 MRPL36 NF1 NFYA PLAU POU2F1 PSG1 RFX1 SREBF1 STAT5B TCF3 TLX2 YY1 ZEB1 ZSCAN1

Column: 12859_2015_Article_543.nxml--Unnamed_9
Genes (15): KRT13 LNP1 MSANTD2 NR4A1 NUP42 OTOF PANK2 PHOX2B PITX2 TOB1 TRAK2 TSPAN8 VPS26A YRDC ZNF518A

Column: 12859_2015_543_MOESM1_ESM.docx-0-Transcription_factor
Genes (51): AHR ARID5B ARNT ATF6 BACH2 BPTF CBFB CEBPA CREB1 E2F1 E2F4 EP300 ESR1 FOXD3 FOXF2 FOXI1 FOXJ2 FOXL1 FOXO1 FOXO4 GATA1 HOXA3 HSF2 IL10 IRF2 MAX MIA3 MYOD1 NF1 NFKB1 NFYB NFYC NR3C1 PATZ1 PAX3 POU3F2 PSG1 REL RFX1 SP1 STAT5A STAT6 TCF3 TLX2 TP53 USF1 USF2 YY1 ZEB1 ZIC3 ZSCAN1

Column: 12859_2015_543_MOESM1_ESM.docx-0-Target_gene
Genes (264): ABHD18 ABI1 ADAM11 ADAMTS8 ADGRF3 ADM2 ANK1 ANKRD17 ANKRD28 ANXA9 ARIH1 ARPC4 ASF1A ASGR1 ATAD2B ATP12A ATP2A2 ATP6V0E1 B3GNT2 BAIAP2L2 BBLN BTBD16 CACNG4 CAMK2A CAMKV CASKIN1 CBLB CCNG1 CCNG2 CCNO CCSER2 CDC73 CDH2 CDK12 CELF2 CEP164 CERT1 CHIC2 CLN3 CLP1 CNOT3 CNOT9 COPE COPS7A COX8A CRAMP1 CREBL2 CRIM1 CRTC1 CTCF CUL3 CYP11B2 DCAF17 DDX50 DHX15 DLG2 DLG4 DMRTA2 DNAJB9 DOC2B DOK1 DUOXA2 DYRK1A EDA EED EEF2KMT EEFSEC EFNA1 EID2 ELAVL3 ELAVL4 ELF2 ENSA EP300 EPS15 ERBIN ETV4 EXT1 FAM133A FAM3A FBXO7 FGF1 FHIP1B FHOD3 FOXF2 FOXN3 GAB1 GATA4 GATAD2A GDAP1L1 GFRA2 GIT2 GNPTG GOLGA2 GRM8 HGF HIF3A HIPK1 HMGB2 HMGXB3 HNRNPR HNRNPU HOXB8 HRH3 HSPB6 HSPG2 ICA1 IFI16 IGSF9B IL17RC IL6ST ING2 ING3 INO80E IRX5 ITPR1 JMJD8 KANK2 KCNAB3 KCNC2 KDM4A KDM5A KLC3 KMT5C KPNA4 KRT17 KRT83 LBR LENG1 LGI1 LIMD2 LRATD1 LRRC57 LTB4R2 LY6G6D MACROD2 MAPK13 MAPK8IP2 MAPK8IP3 MARCKSL1 MAVS MBD3 MDFI METTL25 MIGA2 MINDY4 MKLN1 MLF1 MMP28 MTA2 NDUFA13 NEK4 NFIA NFYC NKX6-2 NLGN2 NOVA2 NR0B1 NR3C1 NR5A2 NRP2 NSG2 NTM NUMBL NUS1 NUTF2 OAT OTUD6B PABIR3 PAPOLG PCNX1 PDE1B PDE5A PDZD7 PFN1 PHEX PHF20 PIK3CG PITX3 PLSCR3 PM20D2 POC1B PPM1B PPM1D PPP1R12C PPP1R15B PREPL PRKCG PRX PSMF1 PTPRH RAB2A RAD23A RASSF2 RBM15B RBM27 RBM7 REL RGS3 RMND5A RNF25 RPS6KA3 RPS6KL1 S100A6 SAR1A SASH3 SCAF1 SCRN3 SCUBE1 SCYL2 SEC23B SEMA3A SEZ6L2 SH3BP1 SH3D19 SH3PXD2A SHC3 SHISA4 SIRT2 SLC16A8 SLC25A11 SLC25A23 SLC25A28 SLC4A7 SLC7A10 SMAD6 SMIM15 SMURF2 SNCAIP SP8 SPOCK3 ST8SIA4 TAOK3 TBCC TCF25 TCF4 TKFC TMEM129 TMPO TOB1 TP53 TRIM63 UBE4B USF3 USP2 USP34 UTP18 VAPB WAPL WASHC4 WDR62 YARS2 YIPF6 ZBTB20 ZFAND6 ZFTA ZNF277 ZNF580 ZNF644 ZNF646 ZNF654 ZNF740 ZNF771 ZNHIT2

Column: 12859_2015_543_MOESM1_ESM.docx-0-DCG
Genes (100): ABI1 ANK1 ANKRD17 ARPC4 ATAD2B ATP12A ATP6V0E1 BAIAP2L2 BPTF CACNG4 CASKIN1 CCNO CDH2 CELF2 CEP164 CHIC2 CNOT3 CNOT9 COPS7A CRTC1 CYP11B2 DLG4 DMRTA2 DOK1 DYRK1A EEF2KMT EEFSEC EFNA1 ENSA EP300 ERBIN EXT1 FBXO7 FHIP1B FHOD3 FOXI1 FOXL1 FOXN3 GAB1 GDAP1L1 GFRA2 GOLGA2 HGF HNRNPU HSPG2 ICA1 IFI16 IL10 KCNAB3 KDM4A KDM5A KRT83 LGI1 LTB4R2 MBD3 MKLN1 MMP28 MTA2 NFKB1 NFYC NLGN2 NR3C1 NRP2 NSG2 NUTF2 PDZD7 PHEX PLSCR3 PPM1B PPP1R12C PRKCG PSMF1 RAB2A RAD23A RMND5A RNF25 SAR1A SCYL2 SH3BP1 SH3D19 SH3PXD2A SHISA4 SLC16A8 SLC25A11 SLC25A23 SLC25A28 SMURF2 SPOCK3 TCF25 TP53 UBE4B USF2 USF3 WAPL WASHC4 WDR62 YIPF6 ZBTB20 ZNF771 ZNHIT2

Column: 12859_2015_543_MOESM1_ESM.docx-1-Transcription_factor
Genes (65): AHR ARID5B ATF6 BAX BPTF CBFB CEBPA CREB1 CUX1 E2F1 E2F4 E2F5 EN1 EP300 FOXD3 FOXF2 FOXJ2 FOXL1 FOXO1 FOXO4 GATA1 GATA3 GCGR HAND1 HNF1A HOXA3 HOXA5 HSF2 IL10 JUNB MAFK MAX MRPL36 MYCN MYOD1 MZF1 NF1 NFE2L1 NFYB NFYC NR3C1 PATZ1 PAX3 PAX5 PELP1 PLAU POU2F1 POU3F2 PTK7 REL RELA RFX1 SP1 SRF STAT1 STAT5B TBP TCF3 TFAP4 TLX2 TP53 USF1 USF2 XBP1 YY1

Column: 12859_2015_543_MOESM1_ESM.docx-1-Target_gene
Genes (457): ABHD17B ABHD18 ABHD2 ACIN1 ACSS3 ADAM17 ADCY10 ADRM1 AEN AFF3 AIRE AKIRIN1 ALG10B ANAPC10 ANAPC2 ANKRD12 ANKRD28 ANKRD37 AP2A1 AP3M2 APBB2 ARF4 ARFGEF1 ARHGAP18 ARHGDIA ARHGEF1 ARID4B ARID5A ARID5B ARIH1 ARIH2 ARMCX3 ARRB2 ARRDC1 ARSK ASXL2 ATP2A2 ATRX AUP1 BACC1 BAZ2A BCAS3 BCL7C BLOC1S1 BRD2 BRD3 BRD4 BRINP2 C12orf56 C1D C2orf42 CACNG4 CARM1 CARNMT1 CASP2 CCAR2 CCDC107 CCNG2 CCNI CCNT2 CCSER2 CCT3 CD72 CDH10 CDK6 CDYL CELF2 CENPL CHD6 CHD8 CHIC2 CHM CHURC1 CIB1 CIC CIRBP CLSTN3 CMIP CNN2 CNOT3 CNOT4 CNOT6 CNOT9 CPEB2 CPNE1 CPT1C CREBL2 CREM CSDC2 CSRNP2 CTCF CTDSP1 CUL3 CYB561D2 CYP11B2 CYTH2 DCAF5 DDAH1 DDX5 DDX50 DESI1 DHH DHX15 DICER1 DMRTA2 DNAJB1 DNAJB9 DNAJC10 DNAJC4 DNTTIP1 DOC2B DOCK9 DOHH DVL3 DYRK1A DYRK2 EFHD2 EGLN2 EIF4A1 ELAVL3 ENSA EPB41L5 EPHB2 ERC1 ERCC2 ESRP2 ESRRG ETV2 ETV4 FAF2 FAM168A FAM168B FAM50A FAXDC2 FBXL15 FBXL17 FBXO24 FBXO7 FGF1 FIS1 FLI1 FLII FLT4 FMN2 FNBP4 FOXN3 FSCN2 FXYD5 GALNT1 GBA2 GEMIN8 GINM1 GLTP GNL1 GNL3 GOLGA7B GPR153 GRM8 GSE1 GTF2E2 H2AC15 H2AC16 HAT1 HDAC2 HDAC9 HEPACAM2 HMG20B HMGB2 HMX1 HNF1B HNRNPU HRH3 HSCB HTRA2 HYCC1 ICA1 IKZF5 IL2 ING2 INO80E IRX2 ISG20L2 JMJD8 KCNAB2 KCNIP3 KCTD17 KIF1B KIFC3 KMT5C KPNA2 KPNA4 KRT25 LARS1 LBR LCMT1 LDB1 LENG1 LEP LIMD2 LRATD1 LRRC23 LRRC69 LRRC8B LSM14A LTBP4 LUC7L2 LUC7L3 MAD2L2 MAP3K8 MAPK13 MAPRE3 MASP1 MAVS MAZ MCM3 MEA1 MED12 METRNL MEX3B MIB1 MIEF1 MIGA2 MITF MLEC MOAP1 MORN1 MRO MRPL54 MRPS12 MRPS9 MSI2 MSRB3 MTF2 NAA15 NACC1 NADSYN1 NAP1L1 NAP1L3 NAPA NAV2 NBL1 NDRG1 NDUFA13 NDUFS1 NECAP2 NECTIN1 NEUROD2 NFYC NIPBL NKX6-2 NOP16 NOVA2 NPTN NR2C2 NR2F2 NR3C1 NSD2 NTM NTN5 NUP62CL NUTF2 OAT ODF2 OGT OLA1 OTUD3 OTUD6B OXCT2 P2RY6 P4HB PABIR1 PABIR3 PABPC1L2B PAF1 PAPOLG PCYT1B PDCD4 PDE1A PDE1B PDE6D PDE7A PDIA3 PDIA4 PDP1 PFN1 PHF20 PHKG2 PHOX2A PIK3CG PIK3R1 PLAGL2 PLCE1 PLEKHJ1 PLSCR3 PNKP POLR2I POU2F1 PPIG PPM1D PPP2CA PPP3CA PQBP1 PRDM14 PRELID1 PREPL PRKACA PRPF3 PRR7 PRRT2 PRX PSMC6 PSME3 PTK2B PTPN6 PTPN9 PTPRH PURA PYY R3HDM2 RAB27A RAB2A RAB2B RAB40C RAB5B RANBP2 RARG RBM12 RBM15B RBM27 RBM38 RBMS1 RCOR2 REV1 RFX1 RHOG RIN1 RMND5A RNF115 RNPS1 RPL13A RPS6KA4 RRAGA RWDD1 SAFB SARAF SCARF2 SCN1B SCOC SCUBE1 SDE2 SEC24B SEC31A SECISBP2 SEMA6A SETD1B SETD5 SEZ6L2 SIRT2 SLC22A1 SLC25A11 SLC25A28 SLC35A3 SLC35B1 SLC35F1 SLC6A2 SLC7A9 SMAD6 SMARCA4 SMS SNRPF SON SP3 SPAG9 SPHK2 SPTBN4 SREK1IP1 SRSF3 SSC5D STIM2 STMN4 STX4 SUFU SYNCRIP TAB3 TAF6 TAOK2 TBCB TCF25 TCOF1 TERF2IP TES TFAP2D TFDP2 TIAL1 TIGAR TIMM50 TLK1 TLK2 TM9SF3 TMBIM6 TMEM129 TMEM161B TMEM179B TMEM219 TMEM256 TNFSF11 TNNT3 TOB1 TOMM40 TPPP3 TRAPPC1 TRIM24 TRIM33 TRIM8 TRIR TRMT11 TRPV6 TSHZ1 TTLL11 TTYH3 TUBE1 UBE2H UBE2M UBE2N UBXN1 UBXN4 UCP3 UFD1 UPP1 USH1C USP31 VPS37B WDR1 WDR11 WDR45 WDR83 WHR1 WNK1 WWP1 XKR4 YJU2B YY1AP1 ZBTB22 ZC3H13 ZDHHC12 ZFAND6 ZFTA ZMYM1 ZMYM2 ZMYND11 ZMYND8 ZNF205 ZNF385B ZNF532 ZNF609 ZNF775 ZSCAN29

Column: 12859_2015_543_MOESM1_ESM.docx-1-DCG
Genes (208): ACIN1 ADAM17 AKIRIN1 ANAPC2 AP2A1 ARHGAP18 ARHGDIA ARHGEF1 ARID5A ARID5B ARIH1 ARIH2 ARRB2 ARRDC1 ARSK ASXL2 ATF6 AUP1 BACC1 BAZ2A BCAS3 BCL7C BLOC1S1 BPTF BRD4 CACNG4 CARM1 CASP2 CCAR2 CCT3 CDH10 CDK6 CHIC2 CHURC1 CIB1 CIRBP CMIP CNOT3 CNOT6 CPNE1 CSDC2 CSRNP2 CYTH2 DCAF5 DDX5 DESI1 DHH DMRTA2 DNAJB1 DNAJC4 DNTTIP1 DVL3 DYRK1A EFHD2 EPB41L5 ESRRG FAF2 FAM168A FAM168B FAM50A FAXDC2 FBXL15 FBXO7 FIS1 FLT4 FOXN3 FSCN2 GALNT1 GATA3 GBA2 GINM1 GLTP GNL1 GNL3 GSE1 GTF2E2 HAND1 HAT1 HDAC2 HDAC9 HEPACAM2 HMG20B HNF1B HNRNPU HTRA2 IL10 ING2 INO80E ISG20L2 LDB1 LSM14A LTBP4 LUC7L2 MAD2L2 MAP3K8 MAPK13 MASP1 METRNL MOAP1 MRO MRPL54 MRPS9 MSI2 MTF2 NAA15 NAP1L1 NAV2 NBL1 NDRG1 NDUFA13 NDUFS1 NECAP2 NFE2L1 NFYC NIPBL NOP16 NR2F2 NTN5 NUTF2 OTUD3 P2RY6 PAF1 PDCD4 PDE1A PDE6D PDIA3 PFN1 PHOX2A PIK3R1 PLEKHJ1 PLSCR3 PNKP PPIG PPP2CA PPP3CA PQBP1 PRPF3 PSME3 PTPN6 PTPN9 PYY R3HDM2 RAB2A RAB2B RAB5B RBM15B RBM27 RBM38 REV1 RFX1 RMND5A RNF115 RNPS1 RWDD1 SCARF2 SCN1B SEC31A SECISBP2 SETD1B SLC25A11 SLC25A28 SLC35B1 SLC35F1 SMARCA4 SMS SON SPHK2 SREK1IP1 SRSF3 STIM2 STX4 SYNCRIP TAF6 TBCB TCF25 TERF2IP TES TFDP2 TIAL1 TIMM50 TLK1 TMBIM6 TMEM179B TMEM219 TMEM256 TNFSF11 TRAPPC1 TSHZ1 TTYH3 UBE2H UBE2M UBXN1 UBXN4 UFD1 UPP1 USH1C VPS37B WDR1 WDR45 WNK1 WWP1 YJU2B YY1AP1 ZDHHC12 ZMYND11 ZMYND8 ZNF609 ZSCAN29
